Source: Rummagene, which extracts columns of genes from supplementary tables. Genes are given as human symbols even where the study used another organism, and not in the table's order.

Genes (496): PABPC1 NUCKS1 FOXP2 CDC42EP5 KCNN3 LGALS3 FIBIN DSTN KCNMB1 SLITRK6 TGM2 FOXF1 RPL18 CCDC80 TYMP MSRB3 MFAP4 TCF21 FTL HMGN2 DUSP1 LGALS1 FABP5 IFI27L2 LBH EIF3E FXYD1 PPP1CB RANBP1 LAMC1 B2M LAMA4 UBE2C FILIP1 SELENOP LMOD1 COX7C RACK1 TLE5 PTK2 CSRP2 SEMA4D GINS2 BCAM HBA2 HINT1 TK1 PPP1R1B GNAS HMGB1 SPON2 SEMA3C RND3 HSPB1 SEMA3A CRIP1 ACTG2 KPNA2 ADISSP PTN TPT1 DEK FBLN1 PBX3 ANXA2 PLAC9 APOE DNAJC9 BOD1L1 NR2F2 HIGD1B LPP CFL1 ALDH1A1 MKI67 NNAT CD151 TUBB4B KRT8 LXN CD63 ELN IGFBP2 PDGFRA GUCY1A1 MYLK BMP5 CCND2 EMILIN1 DPT CENPF GGH CTSK TBX3 RBP1 CENPU KRT25 NSG1 BMP4 ITGA1 OLFML3 NEXN TCIM FBLN5 PPP1R12B CCL2 NOTCH3 MT2A ARHGAP15 NICOL1 SYTL2 PROCR HTRA3 TSHZ2 SGCD NPY ID1 MDH1 SORBS1 ZFHX4 RPL13 ISYNA1 PCNA S100A13 VIM TAGLN2 COL9A3 ACTG1 TYMS VEGFA YWHAE HEY2 DDX17 GDF10 UPK3B PCDH18 CRABP1 CENPW INSC CXCL14 EMID1 RGS10 KREMEN1 NACA FRZB CIRBP C1S CKB CKS2 PTGDS PDLIM3 HCFC1R1 DTYMK FSTL1 FZD1 JUNB NID1 IGFBP3 GAPDH EBF1 HBA1 PPDPF HBG1 RBPJ LRP1 POLR2L SMOC2 LOXL2 FLRT3 CARD16 PITX1 TMPO TGFBR3 CD81 CAV1 CRIP2 PRELP BIRC5 ZFP36L2 ID2 MATN2 LMNB1 SPINT2 RAMP1 MYL6 COXFA4L2 GYPC CXADR MEIS2 OGN QSOX1 COL21A1 ACTN1 LTBP4 IGFBP7 ATP5MJ GSN NFIA ADH1B MGP BST2 TMEM176A PALLD SFRP1 BSG PLAT UBE2T GPX3 ID3 SLMAP PFN1 SERPINH1 EDNRA TAGLN TAC3 CKS1B RASL12 RARRES2 ZEB1 RTN4 GMFG C1R BASP1 GGT5 HMGA2 IER2 TPM2 PXDN SPARCL1 OSR1 ITM2C LRRC3B LGALS2 COL14A1 PBX1 FNDC1 LUM SLC25A4 OLFML2B WDR1 PPIC LAMA5 VCAM1 IL34 HMGB2 CXCL12 NFKBIA GMNN MMP23B CCN1 A2M OAS1 SVIL ANGPT2 MYADM ITM2B GREM2 DUT HLA-B TUBB KCNJ8 GADD45B HNRNPA2B1 KLK11 FOS CYGB SYNPO2 GAS1 NREP TCF4 DLL1 SCN7A TMEM123 PSD RGS5 ID4 S100A10 CNN1 HBG2 PKM MAB21L2 MEIS1 MSC MYL9 BCL11A HAPLN1 NKX2-3 SLIT2 SBSPON FN1 EFEMP1 COL3A1 TGFB1I1 NBL1 H2AZ2 COX4I2 ADAMDEC1 TMEM176B PLPP3 MSLN ENHO TINAGL1 MEST ATP1B1 ALDH1A3 JUN CCDC28B ECRG4 FBN1 CRB2 THBS2 DACH1 PDGFRB HES1 POSTN STMN1 PDLIM7 C7 EDIL3 TUBB2B MIF PLAGL1 CSRP1 IFITM3 CLDN15 COL6A1 HELLS TGFBI FHL2 HMGN1 CD74 ADAM28 IGF2 RBP5 ALDH1A2 PLEKHH2 F3 ACTB TMSB10 PTCH1 COL1A2 KRT18 MYOCD SHISA2 BTF3 EZR SPRY1 UCHL1 PTTG1 DES ZFP36 MDK PLAU SOX6 PTGIR DMKN ZEB2 H2AZ1 ABI3BP LSM4 COL6A2 ZWINT VCL CADM1 KRT19 ANXA3 ANP32B CRABP2 COL5A1 CALD1 VCAN COL1A1 LAMB1 HLA-A MAD2L1 ZFP36L1 SMC2 LIMCH1 HBE1 ASPN ACKR3 COL6A3 MARCKSL1 SMC4 NOP53 NUSAP1 TOP2A WNT2B IGFBP5 MAP2K2 CTSS DUSP6 CNN3 MPPED2 PSME2 MFGE8 KCNS3 SMTN FOXS1 EDNRB HSPB6 SULT1E1 LY6E ACTA2 SPARC CD9 TUBB2A MEF2C CDK6 CDK1 JAM2 TPM1 PTGER1 PPP1R14A RAN CENPK COXFA4 HNRNPA1 KCTD12 SCUBE2 HACD1 ANXA1 LUC7L3 CCDC102B NRP2 MYRF MGLL WT1 CCN2 IL32 TFPI HES4 CTSH WFDC1 PTMA COL4A2 COL5A2 DCN TM4SF1 PTPRF NFKBIZ COL18A1 TUBA1B SLC2A3 REC8 PNN PKDCC NPDC1 TUBA1A FBLIM1 HAND1 COL15A1 PSIP1 MAP3K20 HLA-C SHISA3 HSP90AB1 SELENOM PCLAF IGF1 CCDC3 C1QTNF3 WIF1 ETS2 PRSS35 PDLIM1 CXCR4 TMEM141 LRRC17 JUND CCDC68 GJA1 MCAM GAS6 TMEM88 SFRP2 NPM1 PCOLCE IGFBP4 FGF9 CAMK2N1 PMP22 TNNT1 MRGPRF CTSC MARCKS CCL21 CEBPD SVEP1 F2R C11orf96 CCL19 HSPA2 MYH11 COL4A1 H2AX
Column: mmc2.xlsx-Developing_duodenum_mesenchyme-feature

Genes (312): CPA2 B2M PPIA BEX3 PCSK1 MSLN LYZ LGALS4 TUBB SLC16A10 POU2AF2 H1-10 HSD17B2 RPL13 ARFGEF3 XBP1 HMGCS2 IFI6 PTGS1 MYL6 CHGA BIK ATP5MC3 GSN CLCA1 CTSA ITM2B STARD10 TFF3 DNASE2 LPCAT4 ABCA4 INSM1 CADPS AQP3 SERF2 MATK HMGB1 ACSL5 TSPAN13 CLDN3 APOC3 SPIB IL17RB PLEKHB1 S100A11 GRN REC8 DHRS7 RAN APOA4 KLK1 REEP6 GNG13 ALOX5 MUC13 CREB3L1 PABPC1 COXFA4L3 AADAC BBLN NLRP1 EIF1B AMN IGF2 TSPAN1 RARRES1 GAD2 CALM1 FBL CALM2 TMEM176A NPY TXNIP SNX3 CRYBA2 GNS SPATS2L DLL1 RBPJ FN3K FAM3C ANXA2 MDK SCG5 AGR3 SEC11C C1QTNF12 SELENOM H3-3A LGALS3 RANBP1 SPINK1 SH2D6 S100A6 GABARAPL2 HPGD FRZB TDP2 MTTP GSTA1 MARCKSL1 ALOX5AP GPX2 GSTO1 TPM1 ITM2C HES4 SLC5A12 CIDEB SPDEF RAB25 NPC2 MAMDC4 PTMS TMEM256 FOXA3 HSP90AA1 NEUROD1 CCT2 VAMP2 SKAP2 SNRPE ELF3 CDC42EP5 NKX2-2 LRRC26 FAM13A GPA33 FTH1 NEU1 ANXA13 SERBP1 IMPDH2 AOC1 PRAP1 H2BC21 CD9 NEURL1 KCTD12 CTSH HOPX SNRPD1 IRAG2 PTGR1 NPDC1 AK1 APOB NME1 RAB3B TXN KRT20 KRT8 JUN CPS1 APOA1 DHRS11 SLC12A2 CARD16 AVIL CAPN3 SLC40A1 CEACAM6 RAB26 PLAC8 SI RHOC HPCAL1 PROX1 EBPL DGAT1 SRI MAP2K2 GCHFR MALL TFEC MAP1B DNASE1 HSPD1 UCP2 IL32 LPGAT1 LDHB SEC61B PAICS POU2F3 SULT1E1 TLE5 EIF4A1 PTMA HMGA1 FCGBP LY6H RACK1 SELENOP GUCA2A BEST4 FKBP1A MYC KHK GUCA2B QDPR TMSB10 PPDPF SCG3 EID1 RGS2 FEV C9orf152 CEACAM5 ILF2 FABP1 PRMT1 NACA ASAH1 STMN1 CCL25 CDHR5 TMEM176B CFTR ADD3 GMDS KRT18 RGS13 REP15 TUBA1A TUBA1B ENHO DYRK4 DBI MYL12B GC XDH CHST13 YBX1 SMIM24 CYP2W1 RNASE1 AIF1 LGMN RPSA CIRBP CHGB PTPN18 MGLL FYB1 DAB2 EEF1B2 QPCT BTF3 SAT2 POLD4 CA7 VAMP8 GSTA2 HNRNPA1 FABP5 SCG2 RASSF6 ODC1 FBP1 SH3BGRL3 TCEA3 FABP2 TM4SF4 NAP1L1 FXYD3 ST6GALNAC1 C1QBP VWA5B2 TBCB HSP90AB1 SERPINA1 CTSE S100A10 HCK TPD52 MUC2 COMT ITLN1 SRSF3 NPM1 APLP1 BLVRB PLCG2 CRYL1 NME4 CPE BCAS1 SLC7A7 H2AZ1 SCGN DDX5 H3-3B HEPACAM2 HEBP1 GAPDH CD164 AGR2 ERLN TKT HES6 SOX9 SRP14 PBXIP1 NDRG1 EPCAM AZGP1 SNRPB HSPB1 MYL9 PEPD
Column: mmc2.xlsx-Developing_duodenum_epithelium-feature

Genes (372): SERBP1 SPDEF PHGR1 ADD3 SELENOP SH3BGRL3 PEBP1 NBPF10 RHOC SPINK1 KRT19 LRRC26 ALOX5 TUBA1B PLCG2 TSPAN1 CD9 POLR2L NOTCH2 FBXO2 NEUROD1 SLC6A19 C19orf33 TUSC3 POU2F3 GSN IL32 AKAP7 KLK1 HINT1 SOX9 DMBT1 BCAS1 CARD16 GUCA2A AGT MYL6 SMPDL3A FOXA3 UCP2 CCL15 HCK LPGAT1 PSTPIP2 APOB LGALS2 XPNPEP1 IMPDH2 MATK NASP PBXIP1 FYB1 PLA2G2A AGR2 KLF4 ANPEP GPA33 REC8 PCSK5 MT1H IRAG2 RBP2 EID1 CDC42EP5 TPM1 FTL RAN TKT HEPACAM2 BEX3 SNRPF HSPD1 MARCKSL1 SLC7A7 CD68 APOC3 TXN TUBA1A LUC7L3 PPDPF GPR15LG KLF5 LGMN SQOR IL17RB SNRPB EPCAM S100A6 NDRG1 HES4 AQP3 GSTO1 CIB1 PDLIM1 ITM2C FXYD2 CREB3L3 CA12 SEC11C SERF2 NPM1 CTSA ARHGAP18 AADAC CCND2 VSIG2 DNASE1 MTTP NAP1L1 VAMP8 ERLN SNX3 INSM1 TMEM176B RACK1 VWA5B2 CLCA1 DHRS7 RASSF6 PFN1 HNRNPA1 TMEM141 CRYBA2 SRI FKBP1A SLC44A1 FEV FOLH1 SH2D7 EEF1A1 GOLM1 AMN GNG13 DYNLL1 TMEM52 STMN1 XBP1 PPIA POU2AF2 TBCB VAMP2 NEURL1 CIRBP GSTA2 H2AZ1 BEST4 SCG3 ST6GALNAC1 EIF4A1 QPCT AZGP1 PPARG FGB NPDC1 SCG5 TMEM45B CLDN3 TLE5 PTMS NLRP1 IGF2 CES2 CDCA7 PA2G4 HMGB1 DAB2 HSD17B2 HPCAL1 HIGD1A ATP5MC3 FTH1 SLC13A2 SEC61G ARFGEF3 PRR15L CAPN3 PRMT1 H1-10 YBX1 DNAJC12 SDCBP2 BLVRB SCG2 TXNIP GMNN CEACAM6 RANBP1 MYL9 RARRES1 ENPP7 MT1F APOA4 GCHFR SMLR1 CIDEB HMGCS2 GSTA1 TSPAN13 MAP1B SPIB APOA1 PCSK1 LGALS3 H3-3B CD164 ILF2 SDC2 PRDX1 QDPR SCT RGS13 UGT2B17 NME4 REG4 C1QBP PAICS HSP90AB1 RPL13 CHGB MUC2 RNF186 HEBP1 B2M REP15 CPS1 ATP1B1 SCGN TM4SF4 MT1X MAF AOC1 TUBB CTSE SPINK4 MUC13 MSLN HES6 CSTB FBP1 RAB3B SH2D6 CHGA S100A11 COXFA4L3 LDHB KLF6 TTR GAD2 KRT20 BIK CREB3L1 CAPG C12orf57 STARD10 FXYD3 SI NPC2 SELENOW FCGBP CDHR5 CCL25 CUBN PTGS1 ZFHX3 EEF1B2 ALOX5AP SELENOM ELF3 CRYL1 FOS KCTD12 SLC26A2 NUCLEOLIN FABP1 CST3 TMEM176A GAPDH CKB PLEKHB1 HSP90AA1 HNRNPA2B1 KHK RAB25 SKAP2 MT1E FABP5 RNASE1 PRAP1 MT2A SLC12A2 MT1G ADRA2A KRT18 NACA GABARAPL2 MAMDC4 SNRPE CYBA ARID3A ACSL5 CA4 ASAH1 ENO1 LY6H XDH ANXA13 NKX2-2 SERPINA1 KRT8 CBX6 PKIB TMSB10 CALM2 BBLN DBI SNRPD1 RGS2 IFI6 SLC40A1 MYC EIF1B MALL PTMA DDX5 PAM REEP6 LGALS4 PRSS3 LYZ SMIM22 DHRS11 CPE CCT2 FRZB S100A10 FAM3C BTF3 SLC2A2 HSPB1 FABP2 SULT1E1 HMGA1 CA7 TFF3 SAT2 AVIL FAM3D CEACAM5 SNAP25 TRAM1 POLD4 RBP1 CADPS H3-3A TCEA3 HPGDS AK1 NME1 APOE FBL RPSA SLC5A12 PEPD SMIM24 SRSF3 AGR3 GUCA2B ATP2A3 ITLN1 AGPAT2 LCN15 G0S2
Column: mmc2.xlsx-Developing_intestine_epithelium-feature

Genes (376): GSTM3 ATP6V0E2 TOMM7 HSD17B11 PHF19 EEF1B2 ANXA10 IGFBP5 PHGR1 ADAM28 NPM1 RGS10 LY6E HES6 PGC S100A10 CDC20 NME4 CSRP2 PPA1 GAPDH APOA1 ZWINT JUNB PBK CLDN18 SOX2 NREP TAGLN2 TOMM20 PABPC1 RFLNA ONECUT3 KRT18 ADA HMGCS2 CLIC1 BCAS1 CENPM VAMP2 SDCBP2 PHLDA1 INSM1 MTHFS CLDN7 NAP1L1 TSPO ALDH2 UQCRC2 SLC12A2 VSIG2 TERF2IP DEPP1 EEF1A1 ZFP36 LGR5 SERPINA1 LIPH KCTD12 EIF3E SLC1A5 DEFB1 TM4SF1 RPL13 CKB BLVRB FBP2 RBP1 EGR1 IFI27 RPA3 ENO1 GSN ARHGAP11A GFUS BTF3 CAPN8 PRDX3 HMGB1 HSP90AB1 RACK1 RGMB FCGRT GBP2 PCLAF CD74 ATP5F1A SOX4 TK1 PDE4C C19orf33 RAP1GAP2 MKI67 KRT8 TMEM61 AGR3 LYZ H3-3A PTMA PRC1 UPK1B FXYD5 IGFBP2 CKS1B UBE2C PDLIM4 BMP3 KCNE3 PROX1 SPTSSA HPGD YWHAE PPP1R1B MUC5B CCNA2 CHGA HMGN1 HLA-A TFF2 EMID1 LDHB PKM PTPRN MUC5AC CENPW AURKB CA2 CDK1 LGALS3 SNRPD1 OCIAD2 BCAM NICOL1 HMGB2 CPE MAD2L1 ATF3 SCG3 C9orf152 RPL18 KCNE2 H2BC21 KLF2 SMC4 CTSE CRIP1 ALB CYP2W1 IER2 BEX3 COL9A3 HMGN2 CENPF TMEM238L QDPR TMEM14C C16orf89 SMIM22 HMGA1 PRMT1 TUBB2B BTG2 VWA5B2 FXYD3 PFN1 SELENOH TUBB4B TXNIP TINAGL1 PLD3 GATM MAL CISD3 SYTL2 VIL1 ELOVL4 REP15 BIRC5 CXCR4 FBLN1 GKN2 UQCRB QPCT CDKN3 DSP PRSS23 NUSAP1 TACC3 NACA DPP7 ECT2 AKR1B10 HNRNPA0 RGS5 RANBP1 HBG2 CLU RPSA NPDC1 HNRNPK SNRPE SLC39A5 SRSF3 SLC44A4 ELF3 TPT1 RCN2 AHNAK CXCL17 LGALS4 UBE2S PDX1 CD200 S100A6 TBCB CHGB KDELR2 ANXA5 FOXQ1 SUMO2 TESC UGT2A3 FUS EIF3L AMN SPINK1 CHCHD10 TTYH1 PKDCC RHOB YWHAQ EPHB3 NUCKS1 CD44 LDB2 UQCRH GDF15 B2M ERH MAP1LC3A FUT9 EEF1D RUNX1T1 CCNB2 MYL6B DDAH2 LSM4 FTL HSP90AA1 HNRNPA2B1 PIK3C2G PHGDH MAP1B UBE2T PCBP4 LMNB1 SFN XBP1 DYNLT1 TUBB TACC1 KPNA2 CENPK SEC11C H2AZ1 DEGS2 LY6H FOXA1 ODC1 HEPACAM2 MS4A8 TM4SF5 NQO1 PLA2G10 H2AX SCG5 CBFA2T2 S100A14 JUN CLDN6 FMOD FAM3B PLAC8 ASF1B POLD4 MARCKSL1 ATP5PO LMNA LYPD2 BMP2 TFF3 PSAP TOB1 DTYMK WFDC2 HSPB1 IRX2 SLC25A3 NDRG1 NOP53 ATP6V0B DEK H2BC12 SNTB1 LSM3 SGO1 HNRNPA1 TSPAN1 PTTG1 TOP2A PRXL2A ALDH1A1 FCGBP APLP1 HLA-B CENPU RGS4 IFRD1 RAD51AP1 CKS2 SRSF9 DUSP1 KRT19 MUC1 COX4I1 TXN CDCA8 TUSC3 PTGER2 STMN1 EXOC7 ADD3 TUBA1B TUBA1A TFF1 CENPN S100A11 RRM2 CNN3 CIRBP HDAC2 SYNGR2 LGALS2 EBPL PLLP MT1E EEF2 MLPH S100P LIPF CAPS FOS SCPEP1 JUND MGST2 EEF1G MND1 DNAJC12 CYSTM1 GPX2 IL33 ACTG1 SCP2 KLF4 A4GNT SPDEF MSMB NPC2 FOSB RAN PSCA MDK IDH1 MUC6 TYMS KIFC1
Column: mmc2.xlsx-Developing_stomach_epithelium-feature

Genes (280): KRT15 CKS1B HES1 TIPE1 CEACAM6 UBE2C SELENOH ATP5ME SPINK5 NUSAP1 BMP3 RAB36 ASS1 CKS2 GLUL TAGLN2 CKB MPZL2 SERPINH1 NECTIN2 KRT6B SLPI PIERCE1 TEKT1 MUC4 MUC20 SOX2 WDR54 IGF2 LCN2 SERPINB1 SPMIP6 NDRG1 NPM1 HSP90AB1 TUBA1B PRC1 CAVIN1 PSENEN NTRK2 RAB25 IGFBP7 TXN SERPINE2 SMIM22 NAP1L1 GGH NDRG2 S100A6 ELF3 HMGB1 CIRBP CCND1 EMP3 CXADR BTF3 DEFB1 MKI67 SORBS2 LGALS3 ST13 CENPF WNT10A DST WFDC2 BNIPL MUC1 SPC25 CALML3 LMNB1 CLXN CFAP126 ST6GALNAC1 CSTB HSPA2 MT1X COXFA4L3 TPX2 CHMP4B BEX3 CENPW H2AZ2 DNAAF3 RSPH1 XBP1 TEKT2 CFAP157 EIF4A2 STN1 LRRC46 CFAP95 TACC3 TCN1 SPEF1 CIMAP3 FAM3B PERP S100A14 KIFC1 NECTIN4 SFN FAM3D DLK2 LRRIQ1 RACK1 LY6D EPHX2 KIF20B CRACR2B NEK10 LDHB UBXN10 CDK1 ANXA1 SPACA9 SPARC MAL2 LY6E CENPN CALM2 FABP5 MIF SMC4 HEBP2 EEF1A1 DGCR6 TPPP3 GAPDH KRT5 DYNLRB2 GJB6 EBPL ATP5MC3 CLDN3 HNRNPA0 TPT1 CFAP144 EPS8L1 HOPX ROPN1L PTTG1 TMEM40 S100A2 IFT57 MLF1 ADGRF1 SYTL2 PBK SPAG6 FOXJ1 CCDC146 CSRP2 COL17A1 LYPD3 DNAAF1 VTCN1 TUBA1C SPRR3 FAM81B GBP6 NDN IRAG2 CLIC3 CCDC74A CXCL17 ZFP36L2 GJB2 TSPAN1 BBOF1 PHGDH ZWINT CFAP45 ARPC3 STMND1 LYPD2 CIMIP1 LGALS7 MORN2 DTYMK RAN CPVL CAPG PSCA VAMP8 NME1 BCAM TK1 KRT4 HES4 H2AX MAD2L1 UPK2 TACSTD2 HSPB1 AQP3 ATP5F1B FUT3 PLAC8 ATP5MC1 S100A11 DRC9 HMGB2 MYL12A PKP1 C1QBP LIPH ITM2B DYDC2 CDKN3 KRT6A CDCA3 RHOV ANXA11 APP UPK1B MDH2 GPR160 NUF2 AURKB ASCL2 TPM4 RAB11FIP1 HNRNPA2B1 TUBB4B TM7SF2 TECR C19orf33 PDLIM1 EIF3E TOP2A FANK1 BHLHE40 UBE2T CCNB2 SERPINF1 PITPNM1 DLK1 RAD21 H2AZ1 FILIP1 CLDN4 HINT1 MSLN KRT13 ZMYND10 VSIG2 TUBB CSTA MALL HMGN2 CDCA8 CCNA2 COX5B DNALI1 KRT7 VSNL1 BIRC5 CFAP90 PTMA LDHA RHCG ENKUR HNRNPA1 SNCG SMC2 EIF5A PPDPF STMN1 CFD EEF2 EID1 GSTP1 GPRC5A BBLN S100P S100A9 KIF9 HES2 DBI ENO1
Column: mmc2.xlsx-Developing_esophagus_epithelium-feature

Genes (469): BPIFB1 UBE2T IGFBP3 ETS2 MIF NUSAP1 CA2 MYL9 KRT4 BCAM CCNO H2AZ2 C16orf89 KRT8 CIMIP1 NREP CDK2AP2 ANXA1 EGR1 PCNA SLC34A2 SLC44A4 CXCL17 CMIP RUVBL2 ZG16B SFTPC EIF3L CENPF CYTL1 TESC EHF IGFBP2 SOX9 LGALS3 EIF4A1 PROM1 TTYH1 DDC JUNB TAGLN3 LMNB1 PTN TMEM176B BHLHE40 ASPSCR1 CHGB ACTB DYNLRB2 TMSB10 NPM1 MIA IGFBP5 YBX1 CCDC78 CFAP126 CRACR2B TFAP2A CFAP276 RANBP1 NFKBIZ ID2 MORN2 PIERCE1 IER3 NUCKS1 S100A11 FABP5 SCGB3A1 CCDC74A KLHL24 ACTG1 BIRC5 NDRG1 IRAG2 TUBB2B SMIM22 DSTN CFAP53 MUC4 PABPC1 HSPA5 LAPTM4A MACROH2A1 RNASE1 FABP6 HNRNPA1 IGFBP7 BMPR1B LGALS3BP DNAH12 OCIAD2 KCNN4 GRP CDK1 STEAP4 OTULINL SPAG6 ATP1B3 SFN PLAC8 SERPINA1 COX17 HMGB2 TKT TMEM176A SCGN NUDC CEP78 LMNA DNAJC12 SEZ6L2 LMO3 CFAP90 DDIT4 DYNLL1 ENO1 TACSTD2 CSTB TPM2 PRC1 SLPI NAXE LIPH CIMAP1B COL1A2 MDK PLD3 NKX2-1 KRT13 CAV1 TINAGL1 FCGBP BTG2 BBLN LGALS1 CLU PCLAF RPRM RIBC2 HSPB1 CSTA PTGES3 ACADVL PIGR ZFP36L2 FTL RACK1 CAVIN1 PEG10 NICOL1 DEUP1 MSLN PPP1R15A C21orf58 MEST SOD3 SPMIP6 PPIA PTP4A2 GAPDH PDLIM1 AARD CDHR3 AURKB COL9A3 FMO2 HSP90AB1 RPSA SNTN ZFP36L1 KLK11 HES6 TUBA1B LMO4 JUN SERPINE2 WFDC2 PBK LRRC26 MZT2B CFH SEC11C NEK2 HBA1 EMC10 RHOC PRDX5 MAZ SLC35D3 CALD1 TSPAN1 MCL1 S100A2 TAGLN2 RSPH1 AGER IGFBP4 SHISA2 CA8 CAPSL RHOV HMGA1 CENPH COL4A1 HOPX KIFC1 MORN5 PLK2 DNALI1 NOP53 TNNT3 GLYATL2 FAM216B CEACAM6 TMEM190 JPT1 BTG1 KRT15 EFHC1 PTP4A1 TERF2IP H2AX FAM3D KRT5 C22orf15 SCG2 ATF3 TPT1 FOXJ1 MFSD2A CIBAR2 MYL6 BTG3 HMGB1 MFGE8 RAN SSR2 COL4A2 EIF4A2 ELF3 APIP CPE TPM1 CP SCG5 PTMA APLP1 UPK1B NET1 RAMP2 PROX1 DGCR6 CHGA DEFB1 EEF1D LSM4 HNRNPA2B1 TSC22D1 HSP90AA1 CLDN6 TNNC1 SMC2 SFTPA2 PTMS SFTPB OMG NNAT H4C3 CHCHD2 SERPINF1 GGH HBG1 CTNNB1 CFTR VIM CEP15 LTF CAPS SFTA2 BAMBI YWHAH CPM CYB5A NDRG2 TMEM106C PLK4 MAD2L1 GMDS KLF5 FOS LYZ C19orf33 AGR3 HBA2 HMGN1 ASAH1 NDUFAF3 HMGN2 SPINK5 HYLS1 FXYD6 CCL28 TOP2A H3-3A CST3 ETV5 ATP11A NHERF1 MS4A8 SERPINH1 COL1A1 H2AZ1 LY6E TK1 TPD52L1 CTSB DEK IGF2 TUBB4B FRZB CREB3L1 TMC5 PMP22 ADGRF1 TSPAN8 ITM2B MPZL2 CRIP1 ARFGEF3 SCG3 LSP1 TM4SF1 UBE2C C3 EEF1B2 ALDH1A3 XBP1 CCNA2 MBIP CFL1 CIB1 SMARCA5 CENPK INSR FKBP1A RRM2 LRRIQ1 KRT18 HEPACAM2 TPPP3 CLIC3 APP MGST1 NFIB DUSP1 TSPAN13 SCGB3A2 ZFP36 PERP DNAAF1 SPDEF BEX3 PSENEN IFITM3 SCGB1A1 CYP2F1 AQP3 TSPO TENT5C TMPO LCN2 CENPW PRADC1 STMN1 MT2A HBG2 TYMS NFKBIA CLDN4 SLC39A6 EEF2 EIF3E CD9 SLC4A4 MKI67 SLC16A9 DUSP6 SPARC SLC12A2 UBC FOSB FSCN1 WIF1 FGFR1 NPC2 CKS2 ASCL1 KIF9 ELAPOR1 NACA RPL18 F3 COL3A1 FOXC1 RAB11FIP1 RPL13 LRRC46 CIMAP3 PRSS8 CD47 CALM1 S100A10 KLF6 DKK3 ATP6V0B ALDOA ASF1B TSPAN4 MARCKSL1 TUBA1A TFF3 CDC20B PPIB S100A6 CRMP1 CFAP144 TGM2 PTTG1 COX7A2 VAMP2 COX7C GSTA1 CKS1B CFAP157 HOATZ HBB SMC4 IFITM2 ZMYND10 TMEM45A CFAP45 ZWINT ANP32E UCHL1 GDF15 KRT19 DTYMK AZGP1 S100P TNFSF10 NPDC1 KRT7 CIRBP CALM3 EEF1A1 LDHB CLXN HLA-B MUC5B POGLUT3 HNMT MT3 CDC20 TUBB SNAP25 CFHR1 UQCRH FOLR1
Column: mmc2.xlsx-Developing_lung_epithelium-feature

Genes (103): ATG16L1 CLMP DUSP1 MCM6 DUOX2 ACTA2 SDHA SDHB SDHC TYK2 SLC22A4 HLA-DQB1 MLH1 TYMP IL10RB BRAF SLC22A5 ABCB1 IL12B LCT MYLK ALDOB SLC12A2 GDNF MYO5B EDN3 SOX6 NEUROG3 KIT SI FN1 CFTR TGFB1 IRGM KHK PLVAP SLC5A1 IRF5 IL10RA IL10 SF3B1 F2R RET HLA-DQA1 FLNA PERCC1 HLA-DRB1 SLCO2A1 PMS2 SEMA3D SEMA3C EDNRB BMPR1A MSH6 STK11 MUC2 SAR1B MYC TNFSF14 PTEN NPSR1 NFAT5 JAK2 F3 SPINT2 IL23R APOA1 MYH11 TXN MSH2 LMOD1 COL1A1 EPCAM KLLN IL33 SGO1 SLC6A19 MRTFA RIPK1 SMAD4 WNT2B NRTN ECE1 DGAT1 APC NLRC4 ACTG2 MUTYH STAT3 TFR2 TTC7A PTPN2 LACC1 SLC40A1 CDH1 SLC26A3 LRRK2 SDHD CTSA PDGFRA ANXA2 TFPI STX3
Column: mmc2.xlsx-GI_disease_related_genes-Gene

Genes (611): FN1 SERPINA5 PTMA LUM TFF1 SNRPF CCKBR BASP1 PEBP1 RARRES2 ATP5MF CRABP2 CDH17 FSTL1 JUN CD48 PCLAF FXYD6 RCN2 CRABP1 ZFP36L1 CST1 CLDN5 C11orf96 RPL41 LSM3 CXADR H3-3A UBE2S ACTG2 MTTP CIB1 SYT1 GAMT ZIC2 ENSA CER1 CRIPTO PRTG DIAPH2 SOX17 SMC4 FREM1 PODXL ISL1 P3H2 CD81 PLVAP VIM RPL21 CEBPD RAMP1 FRZB LITAF CTNNB1 MDFI ATF3 HTRA3 GATA6 DLK1 SET ANXA2 TFAP2A COL1A2 HMGA1 COL5A1 IGFBP4 LEFTY1 L1TD1 CIRBP WFIKKN1 NEFM COL2A1 CD34 TUBA1B CDC42 EID1 EIF4A2 RPL18A MPZ RPL38 HLA-DQB1 TPM3 CCN1 BAMBI TPM1 PTOV1 LYPD1 IGFBP7 PLSCR2 APLP1 SP5 CCNG1 FOS CENPW RPL3 CSTB LDHB DUSP9 PCDH10 TLCD3B XRCC5 GAP43 APOA2 HMGN1 CDX2 GDF15 CRMP1 S100P PRDX1 LGALS2 SLC7A2 RPLP1 GPRC5C SOX4 SERPINB9 BEX1 GPC2 PLAT DCX SPINT2 RPL5 KLF5 S100A16 HPN CENPV ELF3 SOX2 HES6 TSC22D1 HAPLN1 SH3YL1 RPL7 SEMA3E NACA PHLDA2 CDA S100A14 HMGCS2 LEF1 SIX1 SPON2 HNRNPA1 FKBP1A POMC HNRNPDL PLP1 EPS8L2 NR2F1 HNRNPA2B1 TAGLN PRSS8 H4C3 CKB GPM6B CLDN6 YBX1 RHOC EFEMP1 PDGFRA PTGES3 STARD10 IGFBP3 FABP7 DEK CDH5 MIF RHOBTB3 SDC2 BEX3 PRDX6 KCNG1 FZD3 STMN1 PPP1R17 CDC42EP5 CYP26A1 MYBL2 PABPC1 BGN SERPINB1 PLP2 RPS18 SLC16A3 FKBP7 NUSAP1 GSC RPL35A CTSH MOXD1 COL6A3 ALDOA TM4SF4 TGIF1 FOXA2 RPS26 CDH6 SMC6 TRNP1 CNTN2 REEP6 HMX1 TYMS SRSF2 RPS27 SMAGP HMGB1 FXYD3 TAGLN2 CD248 RPS27A TM4SF1 FBXO2 TM4SF18 TSPAN8 ATP5ME CADM1 RHOB TUBB6 YWHAE ELAVL4 ID4 ATP5MC2 SRP14 RPL28 TGFBR3 TMBIM1 RANBP1 RBP1 RCOR2 WFDC2 EPCAM PFN1 SYT4 MSN RAB25 LIN28A SLC2A1 ODC1 APOC1 ESAM COL18A1 PCBP2 ADISSP DBI KCNK12 SPINK1 RAN SPOCK2 NUDT4 GREB1L RNF130 HOXB9 GJA4 TUBB2B VAMP5 TGFBI IFITM2 POSTN TMA7 TMEM88 HOXB8 SNCG F10 PDGFC MFAP4 SOX10 CCN2 RASGRP3 EMP3 EDNRB CD99 FOXF1 THY1 AURKB APLNR COMT CLDN4 CXCL12 TUBB MEST ITGB5 RPS2 MARCKS ARSL WSB1 MAD2L1 SERPINE2 POU5F1 SH3BGRL RDX IGFBP6 TAC3 GSTA1 H2AZ1 ALPL IVNS1ABP FGFR4 VRTN SKA2 SCG5 TPD52L1 EVA1B ERH FZD5 IHH VIL1 CENPK CALM3 COL6A1 QKI SHISAL2B RPL26 EOMES ACAA1 IGFBP2 NHLH1 SLC1A5 APOB MMP2 CYSTM1 ONECUT2 CDH1 LGALS3 MANEA IGF2 RPL10 SRSF3 ETHE1 GNAS DNMT3B KLHDC8A CCDC85B CNTFR HMGB3 SLIRP SNRPD2 TWIST1 LGALS4 CDK1 SALL1 CFL1 AP1S2 SLC2A3 LAPTM4B HNRNPK TUBA1A BCAT1 MT-ND3 HMGN2 ZFP36 GSTA2 GPC3 MIXL1 PRDX2 TMEM141 MAB21L2 RPL37 RPL35 COLEC11 NR2F2 COTL1 RGS5 RPL37A TK1 TTR TNFRSF19 AMHR2 RPS10 CKS1B ZNF428 SNRPD1 ELAVL3 TSHZ2 EFNB2 ENO2 TMSB15A HMGB2 CST3 IL11RA VCAN ARL4C PAX1 TNRC6C IRF1 VAMP8 PRDX4 PPP1R14B GPC4 APOA1 CAPN8 FTL RPL39 NASP CALM1 NQO1 DPPA4 TMSB10 MLLT11 ISYNA1 FXYD5 EGFL7 PRSS22 NHERF2 GPRC5A JUNB LEFTY2 HNRNPM NREP APOM FABP1 AGR3 MYL9 SELENOM AGR2 SERPINA1 EEF1G DDX5 CNTNAP2 ECSCR SOX11 SPP1 PNISR GSN DSP CCDC81 GNG2 GPX2 SNRPG JPT1 TFF3 SH3BGRL3 COL1A1 MPC2 EIF3L FOXH1 TSPAN18 SPARC MXRA8 VTN PTPRF RPL11 MSX1 PCOLCE FBLN2 CLIC1 AGPAT2 LGALS1 ID3 MDK POLR2L OCLN ZNF385A BIRC5 SLC29A1 MAP1B SCRG1 RPL12 TOP2A NME1 CRIP2 MYL6 ARHGAP29 AMBP CDT1 FGFBP3 CCDC80 GPX1 COL6A2 H2AX BNIP3L FABP5 RPSA RPS23 NODAL RPL36A GSTO1 EGR1 MYCN C19orf33 BCAM TAGLN3 AKAP12 CRB2 TSPAN13 MAGED2 YWHAQ DACT1 TFAP2B SMARCD3 GTF2I APOE FGF17 CDH11 FOXA1 TTYH1 MID1IP1 ITM2B B2M MEIS2 COL3A1 TFF2 RPL17 SNX3 C12orf57 CYB5A FKBP10 DUSP5 DDIT4 SAT1 ARLN ANXA4 SERPINF1 METRN B3GNT2 CLDN3 TBX6 COXFA4 PERP PPARG NCALD MYL12A OTX2 MRS2 LYZ DCN MEF2C COL5A2 HAS2 S100A6 PPIA UCHL1 MARCKSL1 TPM2 UBE2J1 HAND1 CALM2 GABARAPL2 TPX2 PCBP4 C14orf132 NDRG1 MKI67 FGB MFAP2 TSTD1 IFITM3 HLA-B GJA1 HMGA2 RPS28 ABRACL S100A4 GABRB3 EIF5A IGFBP5 CXCL14 FAM184A IGDCC3 CDH2 ZEB2 AFP DLL3 CLU CALD1 NES EBF1 RPL4 NPM1 PRCP EMILIN1 RPS21 C12orf75 RAMP2 SNRPE S100A13 ESPN RGS10 RPL36 NAP1L1 BST2 STMN2 KDR SOCS3 RPS29 TPT1 ANGPTL6 NEUROD1 TINAGL1 DPEP1 PGK1 LY6E ACTG1 TFPI DMKN SCGN HNRNPH1 CCNB1IP1 COL4A6 RPL31 RRAS2 POMP AP2S1 UBE2C GNG11 GAL HEBP2 S100A10 CCNI KRT19 ITPRID2
Column: mmc2.xlsx-HIO_time_course-feature

Genes (601): SEMA4D MEF2C MYF6 MARCKSL1 MSC KCNN3 CRB2 LXN NPY CALM2 NKAIN4 FSTL1 CAV1 PBX1 A2M KCNMB1 SIX1 COL6A2 HELLS ALDH1A2 ADIRF LUM TIMP3 ANGPTL6 CLDN15 GINS2 JUN S100B TMEM123 MYH11 NNAT RASL12 PSME2 CSRP2 IFI27L2 PLN CPE PLAT RASL11B ARHGAP15 BASP1 BTG1 RGS5 HES4 PITX1 COL14A1 SLMAP TMPO SMTN PKDCC TNNT1 SPEG BICC1 ACTG2 TCF4 CXCR4 TSPAN12 BST2 LDHB ENHO ARPC5 SEMA3A NUCKS1 CALM1 SPON2 COX7C ALDH1A1 MYOCD NPDC1 PKM MFGE8 CREB3L1 PPIC TSTD1 RCN2 TCIM TFPI GSN NFKBIA H2AZ2 COL4A2 IGFBP5 CYGB TFPI2 SULT1E1 MT2A COL6A1 SEMA3C ADGRL3 COL4A1 CDH15 PDLIM3 ZFP36L2 GAS6 COXFA4L2 HIGD1B LGALS3 WFDC1 EDNRB MYL9 PABPC1 ADAM28 RBP5 CALD1 EDIL3 NRP2 MSRB3 LAMC1 DCN HOXB5 ACTG1 EIF3E SERPINI1 WNT2B ALDH1A3 JSRP1 HCFC1R1 WT1 MPPED2 VIM TUBB TYMS FMOD KCTD12 SCGB3A1 CCL2 ACTN1 HTRA1 BCHE SGCD RBPMS PITX2 WDR1 LY6H COL9A1 MIA PLAAT4 EEF1A1 HHIP MT1X DEK NHERF1 MATN3 IGFBP7 LOXL2 IGFBP3 C7 SOX9 FOS SRSF2 PALLD LGALS1 GPX3 LOX MAD2L1 SLITRK6 CENPW HMGA2 SPATS2L SYNPO2 OLFML3 DLK1 TCF21 PTMA EFEMP1 PPP1R14A PLAU FTL LGALS2 CNN3 NBL1 SLC40A1 THBS2 LMNB1 NACA UBE2C MGST3 CXCL12 FHL2 CDH13 PTGER1 TENT5A CSRP1 NFIA TAGLN2 S100A13 CRISPLD1 MARCKS CENPF HBG1 FIBIN GGT5 GYG1 C1QTNF3 ITM2C TNFRSF21 STMN1 CD44 SCUBE2 FBLN2 OSR1 PPP1R3C RAMP1 FBN1 KDELR2 SCN7A RGMA MYLK IL11RA PTTG1 TOP2A IGFBP2 LUC7L3 PLEKHH2 GFRA1 COL9A2 ISLR PTK2 LAMB1 COL9A3 YWHAH SNORC HAPLN1 FABP5 RARG TMEM106C PLAC9 HMGB1 ALDOA PCLAF PFDN5 HAND2 ANP32B EBF1 GREM2 KRT8 COL21A1 IGFBP4 GAS1 COL5A1 HLA-B PFN1 ZNF385D CXADR UBB TK1 TINAGL1 MRGPRF S100A1 LIMS2 FOXS1 PPP1R12B LMOD1 GAPDH CTSS EMID1 PDGFRB ABI3BP MFAP2 TLE2 LMCD1 SOD3 ESAM ANXA3 IGF2 RASSF7 FOXF2 TYMP HINT1 CENPU CCDC68 CCND1 OAS1 BMP4 MEIS2 GMNN FAM162B FBLN1 MAP3K20 ACAN TAC3 CCN2 PITX3 GASK1B LPP HIC1 CDKN1C EEF2 GPC6 NSG1 SPRY1 TSPO SMC4 ELN ZYX SPARC WWP2 NEXN IL34 COL1A1 C11orf96 PLPP3 SCGB3A2 CCN1 PCOLCE CD151 ACTB DDX17 CYBA FOSB H2AX MYF5 PPP1R14B TMSB10 TPM4 CFH H3-3B C1S PDLIM7 CKS1B GGH COL3A1 RBP1 IER2 TSPAN15 COL5A2 LTBP4 CTSK SLC25A4 S100A4 CRABP2 CHODL H4C3 ASPN CAVIN1 IFITM3 MSLN TUBB6 HBG2 EIF4A2 CNN1 PTPRF TGFBR3 FNDC1 VCL MMP2 PODXL SMC2 RAPSN H2AZ1 ADAMDEC1 CRIP1 NECTIN2 CKS2 PTN CDK1 TSC22D1 CTSH UBE2T TUBB2B MCAM LAPTM4A SMOC2 KRT18 NKX2-3 VCAN RGS10 PCNA SORBS1 NID1 ANXA1 TPT1 APP LSM4 SVEP1 SVIL FBLIM1 OSR2 RPSA PRELP DKK3 KLF4 CENPV LOXL1 COL2A1 ACKR3 HLA-C F3 RPL13 ZFHX4 CHST2 POSTN PRSS35 LRRC17 SPARCL1 MMP23B SELENOM TMEM176A FN1 CRABP1 CENPK TAGLN TPI1 CARD16 SBSPON CTHRC1 CAV2 COL11A1 KIT TPM2 BSG RPL18 FGFR4 ECRG4 S100A6 RNASEH2A B2M THSD4 EZR ATP1B1 S100A10 DNAJC9 FGF9 ABCA8 CST3 CKB TM4SF1 COL18A1 PIEZO2 CD81 ZWINT HBA1 ADH1B GDF10 DACH1 HSP90AB1 CCL19 MKI67 TSHZ2 HES1 DUT PRSS23 ID1 CXCL14 NREP QPRT MYRF NDRG2 CD63 SGCA EDN3 TUBA1A EGR1 WSB1 LMNA EPYC BTF3 ID4 BCAM COX4I2 DSTN DMKN PCDH7 RSPO2 JAM2 CD9 NUSAP1 PPIA FAM110B DES CLU COL1A2 TGFB1I1 SHISA3 DPT SERPING1 VCAM1 SDC2 CCL21 CNMD ID2 PTGDS BMP5 FBXO32 CCND2 TMEM176B SNAI2 SERPINE2 PRRX1 MIF MGP HMGN2 PDLIM1 HLA-A PEG3 WIF1 HAND1 KLK11 HSPB1 MGLL MATN4 NICOL1 RANBP1 MAB21L2 NOTCH3 SERPINF1 PPP1R15A CNTFR GUCY1A1 TGFBI MYL6 CCDC80 REC8 CDO1 DLL1 DTYMK UPK3B OGN PCDH18 DUSP1 GADD45B COL11A2 EMILIN1 TBX3 ZEB2 KCNK17 MEOX2 CRIP2 FOXP1 HBE1 MDK UBC IGF1 LHFPL6 TUBA1B QSOX1 HNRNPA2B1 FRZB FOXP2 PTGER3 HTRA3 CEBPB OAZ2 ANO1 ISYNA1 ITGA1 FOXF1 SPINT2 HSPB6 CTSC BIRC5 SNRPD1 KRT13 PTCH1 G0S2 RARRES2 CFL1 YBX1 RACK1 SFRP2 TPM1 ADAMTS5 CCBE1 UCMA ACTA2 C1R ID3 JUNB COXFA4 SELENOP PDGFD SLIT2 PDGFRA RAN SFRP1 IL32 INSC RBPJ MEST MATN2 ZFP36 WNT2 CTSB HBA2 FTH1 LY6E COL15A1 MFAP4 HMGB2 CCDC28B CD74 KCNJ8 ANXA2 PROCR TUBB4B DST CLEC2B KRT19 CD82 F2R SERPINH1
Column: mmc2.xlsx-Multi-organ_mesenchyme-feature

Paper: PMC8208823 (part 2 of 4)
